Paper: PMC12399767 (part 2 of 2)
Gene lists read by software from the paper's tables and supplementary files (Rummagene). Names were converted to human gene symbols, whatever the organism studied; row order is not kept.

Column: 41598_2025_15539_MOESM2_ESM.xlsx-Asthma_Results_Shiny_GO-Unnamed_2
Genes (917): A2M, ABCA1, ABCB1, ABI3BP, ABL1, ACAA1, ACE, ACE2, ACKR1, ACO1, ACSL3, ACVR1, ADA, ADAM12, ADAM33, ADAM8, ADAMTS9, ADCY3, ADCY6, ADCY9, ADCYAP1R1, ADH1B, ADH5, ADIPOQ, ADM, ADORA1, ADORA2A, ADRB2, ADRB3, AGL, AHR, AIMP1, AKR1B1, AKR1C3, AKT2, ALDH2, ALOX15, ALOX5AP, AMBN, AMBP, AMFR, ANGPT1, ANGPT2, ANK1, ANXA1, ANXA2, ANXA5, AOC1, APOA1, APOE, APOH, AQP1, AQP5, AR, AREG, ARG1, ARG2, ARRB2, ATF6, ATG3, ATG5, ATG7, ATP2A2, ATPAF1, AXL, BATF, BAX, BCL2, BCL2L1, BDKRB1, BDKRB2, BDNF, BECN1, BIRC3, BIRC5, BLK, BMPR1B, BMPR2, BNIP3, BPI, BPIFA1, BSG, BST1, BST2, BTK, C11orf71, C3, C3AR1, C5, C5AR1, C6orf118, CA10, CACNG6, CALCA, CAMP, CASP1, CASP10, CASP3, CASP8, CASR, CAT, CAV1, CBL, CBX4, CCL1, CCL11, CCL17, CCL19, CCL2, CCL20, CCL21, CCL22, CCL24, CCL26, CCL27, CCL28, CCL7, CCN2, CCNB1, CCND1, CCR1, CCR10, CCR2, CCR3, CCR4, CCR5, CCR6, CCR7, CCR9, CD14, CD163, CD1D, CD200, CD209, CD247, CD27, CD274, CD276, CD28, CD38, CD4, CD40, CD44, CD46, CD48, CD53, CD69, CD86, CD8A, CD93, CDH1, CDH13, CDH23, CDHR3, CDK2, CEACAM3, CEACAM6, CEBPB, CFH, CFL1, CFTR, CHD7, CHI3L1, CHIA, CHIT1, CHML, CHRM1, CHRM2, CHRM3, CHRNA3, CHRNA5, CISH, CLC, CLCA1, CLDN5, CLEC16A, CLU, CMA1, CNKSR3, CNTLN, COL1A1, COL1A2, COL26A1, COL4A1, COL6A5, COMMD10, COMT, CP, CPA3, CPS1, CRB1, CRCT1, CREB1, CRHR2, CRISPLD2, CRLF2, CRP, CRTAM, CSF1R, CSF2, CSF3, CSMD1, CTCF, CTH, CTLA4, CTNNA1, CTNNA3, CTNNB1, CTNND2, CTSS, CX3CL1, CX3CR1, CXCL1, CXCL10, CXCL12, CXCL13, CXCL17, CXCL8, CXCR1, CXCR2, CXCR3, CXCR4, CXCR5, CYBA, CYBB, CYP1A1, CYP1B1, CYP27B1, CYP2C19, CYP2E1, CYP2J2, CYP2R1, CYP3A4, CYP3A5, CYSLTR1, CYSLTR2, DAD1, DAG1, DAP3, DCBLD2, DCLK1, DDO, DDX1, DENND1A, DENND1B, DEUP1, DGKA, DGKH, DLEU7, DMRT1, DNAH5, DNASE1L3, DOCK10, DPP10, DPP4, DTD1, DUOX1, DUSP1, DUSP10, EBI3, EDIL3, EDN1, EDNRB, EFNA1, EFR3B, EGF, EGFR, EGR1, ELF5, ELN, ELP1, EMSY, ENPP1, ENPP2, ENPP3, EPHX1, EPO, EPX, ERBB4, ESM1, ESR1, ETS1, ETV4, F10, F13A1, F2, F2R, F2RL1, F3, FABP5, FADS2, FAM167A, FASLG, FBLN1, FBXL7, FCER1A, FCER2, FCGR2A, FCGR2B, FCGR3A, FCRL3, FCRL5, FFAR2, FFAR3, FGA, FGB, FGF2, FGF7, FGFBP1, FGFBP2, FGFR2, FGG, FHL2, FKBP5, FLG, FLRT2, FLT3LG, FMR1, FN1, FOXA2, FOXA3, FOXO1, FOXO3, FOXP3, FPR2, FSIP1, FSTL1, FTL, FURIN, FUT2, FYN, G6PD, GAB1, GATA2, GATA3, GC, GCLC, GGT1, GHRL, GJA1, GLCCI1, GLP1R, GLRX, GNA12, GNGT1, GNGT2, GRK5, GRN, GSDMA, GSDMB, GSTA1, GSTK1, GSTM1, GSTM3, GSTO2, GSTP1, GZMA, GZMB, HAS2, HAVCR1, HAVCR2, HDAC2, HDAC4, HDC, HERC5, HEXB, HHIP, HIF1A, HIPK3, HLX, HMGB1, HMGCR, HMOX1, HNMT, HPGDS, HPSE2, HRH1, HRH4, HSD3B1, HSP90B1, HSPB1, HSPD1, HTR2A, HTR3A, HTR4, ICAM1, ICOS, ICOSLG, IDO1, IFIH1, IFNA1, IFNB1, IFNG, IFNGR1, IFNL1, IFRD1, IGFBP3, IGSF3, IKZF2, IKZF3, IKZF4, IL10, IL10RB, IL11, IL11RA, IL12A, IL12B, IL13, IL13RA1, IL15, IL16, IL17A, IL17C, IL17F, IL17RA, IL17RB, IL17RE, IL18, IL18BP, IL18R1, IL18RAP, IL19, IL1A, IL1B, IL1R1, IL1R2, IL1RAPL1, IL1RN, IL2, IL20, IL21, IL22, IL23A, IL23R, IL25, IL26, IL27, IL2RA, IL2RB, IL3, IL31, IL33, IL33R, IL36A, IL36B, IL36G, IL36RN, IL37, IL38, IL4, IL4R, IL5, IL5RA, IL6, IL6R, IL6ST, IL7, IL7R, IL9, IL9R, INHA, INHBA, INPP4A, INSIG2, IRAK3, IRAK4, IRF1, IRF3, IRF4, ITGA2, ITGA4, ITGB1, ITGB2, ITGB3, ITGB4, ITK, ITLN1, JAG1, JAG2, JAK1, JAK2, KANK1, KCNMB1, KDM4B, KDR, KIF3A, KIT, KITLG, KLF2, KLHL5, KLK3, KLK5, KLK9, LAMA3, LAMA4, LAMB3, LAMC2, LCN2, LEP, LEPR, LGALS1, LGALS13, LGALS3, LGALS9, LPIN2, LRG1, LRP1, LRRC32, LTA4H, LTBP1, LTF, LY86, LY96, LYN, LYNX1, LYRM9, MALT1, MAML3, MAP2K3, MAP2K4, MAP3K1, MAPK1, MAPK3, MAVS, MBL2, MCAM, MED24, MEFV, MEOX1, METTL24, MFAP4, MIB1, MKLN1, MMP1, MMP12, MMP16, MMP2, MMP21, MMP25, MMP3, MMP7, MMP9, MPL, MPO, MR1, MRC1, MRGPRX2, MRPL42, MS4A2, MTHFR, MTNR1A, MUC1, MUC19, MUC22, MUC5B, MUC7, MUSK, MYADM, MYB, MYCN, MYD88, MYH15, MYLK, NAGA, NAT1, NAT2, NDFIP1, NEIL1, NFAT5, NFATC1, NFATC2, NFATC2IP, NFE2L2, NFIA, NFKB1, NFKBIA, NGF, NIBAN1, NKX2-1, NLRP1, NLRP3, NLRP4, NOD1, NOD2, NOS1, NOS2, NOS3, NOTCH1, NOTCH2, NOX4, NPPA, NPS, NPSR1, NPY, NQO1, NR3C1, NR3C2, NR4A3, NTF3, NTF4, NTRK2, OPN3, OPRK1, OPRM1, OR2AG2, OR6X1, ORMDL3, OSM, OXA1L, OXSR1, P2RX7, P2RY12, P2RY13, P2RY2, PAFAH1B1, PARK7, PARP1, PCDH1, PCDH15, PCDH20, PCDH9, PDCD1LG2, PDCD4, PDE11A, PDE4D, PDE8A, PDE9A, PDHA1, PEBP1, PECAM1, PGAP3, PHF11, PI3, PIK3CD, PIM2, PIN1, PKDCC, PKM, PLA2G2A, PLA2G4A, PLA2G7, PLA2R1, PLAU, PLAUR, PLD1, PLD2, PLXNA4, PMCH, PMEL, PNMT, PON1, PON2, POSTN, PPARG, PPL, PPP1R12B, PPP5C, PRG2, PRKAA2, PRKCA, PRKCE, PRKCQ, PRKG1, PRMT1, PROC, PROS1, PSAP, PSMD3, PTGDR, PTGDR2, PTGER2, PTGER3, PTGER4, PTGES, PTGS1, PTGS2, PTHLH, PTPN22, PTPN6, PTPRE, PTTG1IP, PTX3, PYHIN1, RAB11FIP2, RAC1, RACK1, RAD50, RAMP1, RANBP6, RAP1GAP2, RARRES2, RASGRP4, RBM17, RBP4, RETN, RETNLB, RGS2, RGS4, RGS5, RGS7BP, RHOA, RIOX2, RIPK2, RNASE2, RNASE3, RORA, RORC, RUNX2, RUNX3, RYR2, S100A8, S100A9, S100B, S1PR1, S1PR3, SCG3, SCGB1A1, SCGB1C1, SCGB1D4, SCGB3A2, SDC4, SELE, SELL, SELP, SEMA3A, SEMA3D, SEMA3E, SEMA4A, SERBP1, SERPINB10, SERPINB2, SERPINB3, SERPINB4, SERPINB5, SERPINE1, SERPINE2, SETD7, SETDB2, SFRP4, SFTPA1, SFTPA2, SFTPB, SFTPC, SFTPD, SH2B3, SHH, SIGIRR, SIGLEC8, SIM2, SIRT1, SIX1, SKP2, SLC11A1, SLC22A4, SLC22A5, SLC24A2, SLC24A3, SLC25A46, SLC26A4, SLC26A9, SLC30A4, SLC30A8, SLC44A1, SLC6A11, SLC6A4, SLC6A7, SLPI, SLURP1, SMAD2, SMAD3, SMARCA4, SMARCD1, SMC3, SOCS1, SOCS3, SOCS5, SOD1, SOD3, SOX18, SOX2, SOX9, SPATS2L, SPDEF, SPINK5, SPMIP3, SPON2, SPP1, SPRR2B, SPRY2, SPTBN2, SRGAP3, SSH1, ST6GAL1, STARD13, STAT1, STAT2, STAT3, STAT4, STAT5A, STAT5B, STAT6, STIP1, STK10, STOML2, SVEP1, SYNE2, SYNPO2, TAC1, TAC3, TAC4, TACR1, TACR2, TAF7, TAFA2, TAGLN, TAGLN2, TAOK3, TBX21, TBXA2R, TBXT, TEK, TET1, TFF2, TGFA, TGFB1, TGFB2, TGFBR1, TGFBR2, TGFBR3, TGM2, THBS1, TIMD4, TIMP1, TIPE2, TLE4, TLN1, TLR1, TLR10, TLR2, TLR3, TLR4, TLR5, TLR6, TLR7, TLR8, TLR9, TNC, TNFAIP3, TNFRSF10B, TNFRSF11B, TNFRSF13B, TNFRSF1A, TNFRSF1B, TNFRSF4, TNFRSF6B, TNFSF10, TNFSF12, TNFSF13B, TNFSF14, TNFSF15, TNFSF4, TNS1, TOLLIP, TP53, TPSAB1, TPSB2, TPSD1, TPSG1, TPT1, TREM1, TRIM8, TRPA1, TRPC1, TRPC3, TRPM3, TRPM8, TRPV1, TRPV2, TRPV4, TSLP, TSPO, TTC19, TUSC3, TWIST1, TXN, UBE3C, UGT1A6, UNC119, USP15, UTS2, VAV3, VCAM1, VDR, VEGFA, VSIR, VTN, WDR36, WFDC2, WNT3A, WNT5A, XCL1, XDH, XIAP, XKR6, XPR1, XRCC1, XRCC3, YAP1, ZBTB10, ZBTB38, ZFP36, ZNF331, ZNF365, ZNF432, ZNF665, ZNF71, ZPBP2

Column: 41598_2025_15539_MOESM2_ESM.xlsx-Bronchitis_Results_Shiny_GO-Unnamed_2
Genes (20): ADRB2, CFTR, CXCR1, FCN2, FUT2, IFIH1, IFNG, JMJD6, MBL2, MMP1, MMP8, MMP9, NEK10, NFKBIA, SCNN1A, SCNN1B, SCNN1G, TLR2, TRAF3IP2, WFDC2

Column: 41598_2025_15539_MOESM2_ESM.xlsx-COPD_Results_Shiny_GO-Unnamed_2
Genes (472): ABCA1, ABCA3, ABCB1, ACE, ACE2, ACKR2, ADA, ADAM15, ADAM33, ADAM8, ADCY2, ADIPOQ, ADM, ADORA2A, ADORA2B, ADRB2, AHSG, AIMP1, AKAP12, AKAP5, ALK, ALOX15, ALPL, ANGPT2, ANGPTL4, ANK3, ANXA1, ANXA5, AOC3, AP3D1, APEX1, AQP5, ARCN1, ASTN2, ATF4, ATF6, ATP2A1, ATP2A2, AVP, BAMBI, BDNF, BNIP3L, BPI, BPIFA1, BPIFB1, BSG, BST1, C5, CA4, CALCA, CALN1, CAMP, CAPN1, CAT, CAV1, CCL11, CCL13, CCL2, CCL22, CCL7, CCND1, CCNL1, CCR1, CCR2, CCR5, CD14, CD163, CD200, CD22, CD24, CD28, CD4, CD8A, CD96, CDC42, CDC6, CDH1, CDH13, CDH23, CDHR3, CDKN1A, CDYL, CEBPB, CFTR, CHI3L1, CHIT1, CHRM2, CHRM3, CHRNA3, CHRNA4, CHRNA5, CHRNB4, CHUK, CIRBP, CLCA1, CLEC9A, COL18A1, COL1A1, COMMD10, CPXM2, CRP, CRYAB, CSF2, CST3, CSTA, CTLA4, CTNNB1, CTSG, CTSS, CX3CL1, CXCL1, CXCL10, CXCL12, CXCL13, CXCL14, CXCL8, CXCR1, CXCR2, CXCR3, CXCR4, CYBA, CYBB, CYP1A1, CYP2A6, CYP2B6, CYP2E1, CYSLTR1, DAB2IP, DBH, DDX1, DKK1, DNER, DOCK1, DPP4, DRD2, EDN1, EGFR, EGLN2, EGR1, ELMO1, ELN, ENTPD1, EPAS1, EPHX1, ERCC5, ESM1, EZH2, F2R, F2RL1, FABP4, FAM13A, FAS, FBLN5, FBXO32, FBXO38, FCGR1A, FGA, FGB, FGF10, FGF2, FGF7, FGFR1, FGFR2, FGG, FGL2, FLCN, FLT1, FN3K, FNDC5, FOXA1, FOXA2, FOXO1, FOXP3, FST, GALC, GC, GCLC, GCLM, GDF11, GDF15, GGT1, GHRL, GIMAP2, GLP1R, GPX3, GSK3B, GSR, GSTCD, GSTM1, GSTO1, GSTO2, GSTP1, GULP1, GYPA, GZMA, HBA1, HBEGF, HCK, HCRT, HDAC2, HDAC6, HDAC7, HHIP, HIF1A, HMGB1, HMOX1, HNRNPD, HP, HSP90AA1, HSP90AB1, HSP90B1, HSPA12A, HSPA4, HSPB1, HTR4, HYKK, ICAM1, IDO1, IFIT3, IFNB1, IFNG, IFNL3, IFNL4, IGF1, IGFBP5, IGFBP7, IGSF3, IKBKB, IL10, IL10RA, IL12A, IL13, IL16, IL17A, IL17C, IL17F, IL17RA, IL18, IL19, IL1A, IL1B, IL1RN, IL2, IL22, IL2RA, IL32, IL33, IL33R, IL4R, IL5, IL6, IL6R, IREB2, ITGAL, ITGAM, ITGB2, ITIH4, JUN, KL, KLF5, KLRC2, KRAS, KRT18, LCN1, LCN2, LEP, LEPR, LMNB1, LRP1B, LRP5, LTA4H, LYN, LYNX1, MAML3, MAP2K7, MAP3K19, MAP3K5, MAPK1, MAPK14, MARCO, MBD2, MBL2, MCAM, MERTK, MGAT5, MMP1, MMP12, MMP13, MMP2, MMP25, MMP3, MMP7, MMP8, MMP9, MOCS3, MPO, MSH6, MSR1, MSTN, MTOR, MUC1, MUC5B, MYCN, NAMPT, NAT2, NCOA4, NFE2L2, NFKB1, NFKBIA, NKRF, NME9, NNMT, NOD1, NOD2, NOS2, NOS3, NOTCH3, NOX4, NPPB, NR1I2, NR2C2, NR3C1, NR4A3, NTF3, NUCB2, NUDT12, OGG1, ORAI3, PAPPA, PARP1, PDE4A, PDE4D, PDGFRB, PIGR, PIK3CA, PIK3CD, PIK3CG, PIK3R3, PINK1, PLA2G2D, PLA2G7, PLAU, PLAUR, PLCE1, PLTP, PON1, POSTN, PPARG, PPARGC1A, PPIA, PRKCA, PRKCZ, PRKN, PRMT7, PTAFR, PTGS2, PTH, PTX3, QKI, RAB4B, RAPGEF3, RELA, RELB, RETN, RNASE2, RNASE3, RNF150, ROBO2, ROCK1, ROMO1, RORA, RORC, RTEL1, S100A4, S100A9, S1PR5, SCFD2, SCGB1A1, SDC1, SELL, SERPINA12, SERPINA7, SERPINE1, SERPINE2, SFRP2, SFRP5, SFTPA1, SFTPB, SFTPC, SFTPD, SGMS1, SGMS2, SIGLEC14, SIGLEC8, SIRT1, SIRT3, SIRT6, SLC24A3, SLC26A4, SLC6A4, SLIT2, SMAD3, SMAD7, SNAI1, SNAI2, SOCS5, SOD1, SOD3, SOX1, SOX5, SPDEF, SPP1, SREK1, SRF, SUMF1, SUV39H1, TACR2, TACSTD2, TAFA2, TET1, TET2, TET3, TFAM, TGFB1, TGFB2, TGFBR3, THSD4, TIMP1, TLR2, TLR3, TLR4, TLR5, TLR7, TLR8, TLR9, TMEM26, TNC, TNFRSF10B, TNFRSF11A, TNFRSF11B, TNFRSF1B, TNFRSF8, TNFSF10, TNFSF11, TNFSF13B, TNNT2, TNS1, TP53, TREM1, TRIB2, TRIM63, TRPM8, TRPV1, TSLP, TUG1, USH2A, VCAM1, VCAN, VDR, VEGFA, VEPH1, VSIR, WNT5A, WNT5B, XBP1, XDH, XRCC1, XRCC5, YY1, ZFP36, ZKSCAN5, ZNF143

Column: 41598_2025_15539_MOESM2_ESM.xlsx-PF_Results_Shiny_GO-Unnamed_2
Genes (467): ABCA3, ACADVL, ACD, ACE, ACE2, ACHE, ACP5, ADAM33, ADAR, ADARB1, ADGRE5, ADGRG1, ADIPOQ, ADORA2B, AEBP1, AGT, AGTR1, AHR, AIM2, AKAP13, AKT1, AKT2, ALCAM, ALOX5AP, ANXA1, ANXA2, ANXA5, AP3B1, ARHGDIA, ARHGEF3, ASS1, ATP11A, ATP1B1, AXL, B3GAT1, BAG3, BARD1, BDKRB1, BDNF, BECN1, BMPR2, BRAF, BRCA2, BRD4, BRSK2, BTNL9, C3, CASP1, CAV1, CCL11, CCL19, CCL2, CCL21, CCN2, CCN4, CCND1, CD163, CD1C, CD226, CD247, CD274, CD276, CD36, CD44, CD59, CDC27, CDCP1, CDH1, CDH11, CDKN1A, CDKN1B, CDKN2A, CEBPA, CEMIP, CFL1, CFLAR, CGAS, CHI3L1, CHIT1, CHRM3, CLDN5, CLU, COL18A1, COL1A1, COL3A1, COMP, CPT1A, CR1, CR2, CRLF1, CSF1, CSF3R, CSMD1, CSRP1, CST3, CTHRC1, CTNNA3, CTNNB1, CX3CL1, CX3CR1, CXCL10, CXCL11, CXCL12, CXCL13, CXCL14, CXCL16, CXCL5, CXCL8, CXCL9, CXCR2, CXCR4, CYCS, CYP2C9, DCK, DDAH1, DDIT3, DDR2, DEPTOR, DKC1, DKK1, DKK4, DNM1L, DOCK2, DPP9, DROSHA, DSP, DUSP10, E2F1, EBF3, ECT2, EDN1, EGR1, ELMOD2, ELN, ELOVL6, EP300, ERBB2, ERBB3, ERN1, ERN2, ETS2, EXOSC10, EZH2, F2, F2R, F2RL1, F2RL2, FAM111B, FAM13A, FAS, FBXW7, FCGR2A, FCGR3B, FGF1, FGF18, FGF23, FGF7, FGF9, FGFR1, FKBP11, FLT1, FOS, FOSL2, FOXA2, FOXM1, FOXO3, FPR1, FST, FZD1, FZD6, GATA6, GDE1, GDF15, GHRL, GPR87, GPX4, GRHL1, GSTM1, HAS2, HAVCR2, HBA1, HBB, HDAC3, HDAC4, HDAC8, HDAC9, HEY1, HFE, HGF, HIF1A, HIF3A, HIPK2, HMGA2, HMGB1, HMOX1, HOPX, HPS4, HSP90AA1, HSP90AB1, HSPA4, HSPA5, HSPB1, HTRA1, HYAL1, IFNG, IFNL3, IGF1, IGF1R, IGF2, IGFBP1, IGFBP2, IGFBP3, IGFBP5, IL11, IL12B, IL13, IL17A, IL18, IL18R1, IL1A, IL1B, IL1RN, IL24, IL25, IL2RA, IL33, IL38, IL4, IL5, IL6, IL6ST, IL7, IL9, ING4, INHBB, IRAK1, IRAK3, ITGAV, ITGB3, IVD, JAG1, JAK2, JUN, JUP, KCNJ2, KCNMB1, KL, KLF4, KLRK1, LAMA3, LCLAT1, LEP, LGALS3, LGALS9, LIN28B, LMNA, LOXL1, LOXL2, LPAR1, LRP5, LRRC34, LTBP2, MAD1L1, MAPK1, MAPK14, MAPK7, MAPK8, MAS1, MCAM, MCU, MDGA2, MECP2, MERTK, MET, METAP2, MID1, MMP1, MMP10, MMP12, MMP14, MMP2, MMP3, MMP7, MMP9, MRC2, MSMB, MSR1, MSRA, MTOR, MUC1, MUC16, MUC5B, MUTYH, MYC, NCF1, NCF2, NEDD4, NEDD4L, NES, NEU3, NFE2L2, NFKB1, NHLRC2, NHP2, NLRP1, NLRP3, NOD2, NOX1, NOX4, NREP, NTF3, NTF4, NTRK2, NUDT21, NUMB, OGG1, OGN, PAPPA, PARP1, PDCD5, PDGFRB, PFKFB3, PHGDH, PIK3CG, PIM1, PINK1, PIP, PLAU, PLLP, POSTN, POT1, PPARG, PPP2CA, PRKCD, PRKD1, PRKDC, PRKN, PROS1, PTGS2, PTPN11, PTPRJ, PTX3, QKI, RAC1, RAD51, RETNLB, RGS2, RHOA, ROBO4, ROCK2, ROR2, RPA1, RSPO2, RSPO3, RTEL1, RXFP1, S100A13, S100A2, S100A3, S100A4, S100A8, S100A9, S1PR3, SART1, SCGB1A1, SDC1, SERPINB4, SERPINE1, SERPINE2, SETD2, SETDB1, SFN, SFTPA1, SFTPA2, SFTPC, SFTPD, SHH, SHMT2, SIRT1, SIRT6, SKP2, SLIT2, SMAD2, SMAD3, SMAD4, SMARCA4, SNAI2, SOCS1, SOD1, SOD3, SPARC, SPDL1, SPHK1, SPP1, SRF, SRPX2, SRSF1, SRXN1, STAT3, STC1, STN1, STS, STX2, SULF2, TBK1, TCN2, TERT, TET2, TFF3, TFPI, TGFA, TGFB1, TGFBR2, TGM2, THY1, TIMP1, TIMP3, TLR2, TLR3, TLR4, TLR9, TM4SF5, TMBIM6, TMPRSS11D, TMPRSS4, TNFRSF10A, TNFRSF10B, TNFRSF6B, TNFSF10, TNFSF12, TNFSF14, TOLLIP, TOP1, TP53, TP63, TPMT, TRAF6, TREM1, TRIM2, TRIM33, TSLP, TSPAN1, TUBB3, TWIST1, TXNDC5, UCHL5, USP11, USP13, USP38, VCAM1, VEGFA, VIM, VKORC1, WFDC2, WNT11, WNT3A, WNT5A, WNT7B, WWTR1, XBP1, XIAP, XRCC1, YAP1, YY1, ZCCHC8, ZEB1, ZNF467

Column: 41598_2025_15539_MOESM2_ESM.xlsx-PH_Results_Shiny_GO-Unnamed_2
Genes (250): ACE, ACVRL1, ADM, ADORA2B, AGT, AKT1, ALDH2, ALOX15B, ANGPT1, ANGPT2, ANO1, APLN, APLNR, APOA5, APOE, AQP1, AREG, ARG1, ARHGEF6, ATP13A3, ATP2A2, ATP7A, BDNF, BIRC5, BMI1, BMP10, BMP2, BMP7, BMPR1A, BMPR1B, BMPR2, BOLA3, CASR, CAV1, CCN2, CCR2, CCR5, CD209, CD274, CD47, CD86, CFTR, CHI3L1, CLIC4, CPB2, CPS1, CRP, CST3, CTBP1, CX3CL1, CX3CR1, CXCL12, CXCR2, CYP2J2, DDAH1, DNMT3B, DUSP1, DUSP5, EDN1, EDN2, EDNRA, EDNRB, EGFR, EHMT1, EIF2AK4, ELN, EPAS1, EPO, ERCC3, ESR1, ESR2, EZH2, F2, F2RL1, F3, F5, FBXO32, FGA, FGF2, FGL2, FKBP1B, FN1, FOXO1, FXN, G6PD, GATA6, GDF15, GDF2, GHRL, GNB3, GUCY2C, HAS2, HDAC1, HDAC2, HDAC3, HDAC5, HIF1A, HMGB1, HMOX1, HPGD, HTR2A, ID1, IFIH1, IFNGR1, IGF1, IGF1R, IGFBP2, IL13RA1, IL13RA2, IL18BP, IL1R1, IL23R, IL6, INHBA, ISCU, JAK2, JUN, KCNA5, KCNK3, KCNQ4, KLF15, KMT5B, LCN2, LDLR, LGALS3, LOXL1, LRP1, MAOA, MAP1LC3B, MAPK1, MAPK3, MAPK8, MECP2, MEP1B, MFGE8, MICAL3, MLYCD, MMP10, MMP2, MTHFR, MYD88, NAMPT, NCAPG, NFKB1, NFU1, NFYA, NKX2-5, NNMT, NOL3, NOS2, NOS3, NOTCH2, NOTCH3, NOX1, NOX3, NOX4, NPPB, NPPC, NPR3, NPY, NPY1R, NR4A1, NTRK2, OLA1, P2RY2, PAPPA, PAX5, PCNA, PDGFRA, PDGFRB, PEG3, PGF, PIEZO1, PINK1, PIP, PLA2G7, PLCG1, PLK1, POSTN, PPARG, PPIA, PRF1, PRKG1, PRL, PTGER4, PTGIS, PTGS2, PTK2, PTX3, PXN, RAC1, RETNLB, RHOA, RHOB, RLN1, RLN2, ROCK1, RYR2, SARS1, SELENOP, SELP, SERPINB2, SLC31A1, SLC6A4, SLC8A1, SMAD1, SMAD5, SMAD9, SMARCA4, SNAI2, SOD1, SORL1, SPARC, SPARCL1, SPP1, STAT3, STAT5A, STAT5B, STEAP4, TBX2, TBX4, TEK, TERT, TGFA, TGFB1, TGFBR1, TGM2, THBS1, THPO, TLR4, TMEM70, TNC, TNFSF10, TNNI3, TP53, TP53BP1, TREX1, TRPC3, TRPC4, TRPC6, TUG1, TXN2, UQCRFS1, UTS2, UTS2B, UTY, VEGFA, VEGFB, VIP, VWF

Column: 41598_2025_15539_MOESM2_ESM.xlsx-Sarcoidosis_Results_Shiny_GO-Table-2_List_of_differentially_expressed_genes_with_respect_to_the_total_number_of_reported_mapped_genes
Genes (181): ACE, ACE2, ADAM9, ADAMDEC1, AGER, AGTR1, ANXA11, BACH2, BAD, BAX, BTNL2, CAMP, CASR, CCDC88B, CCL1, CCL17, CCL18, CCL19, CCL2, CCL24, CCL3, CCL4, CCR2, CCR5, CCR7, CD14, CD200R1, CD24, CD274, CD40, CD80, CD86, CDKN1A, CFTR, CHI3L1, CHIT1, CMA1, COL1A1, COL3A1, CR1, CREB1, CRP, CTLA4, CTSS, CXCL10, CXCL11, CXCL5, CXCR3, DEFB1, DICER1, DROSHA, EBI3, EPHA2, F2R, FAS, FCGR1A, FCGR2A, FCGR2C, FCGR3A, FCGR3B, FCRL1, FGF23, FLT1, FN1, FOXP3, GPR137, GREM1, GSTM1, GSTT1, HAVCR1, HAVCR2, HIF1A, HLA-B, HLA-DPB1, HLA-DQA1, HLA-DQB1, HLA-DRB1, HLA-G, HSPA1L, ICOS, IFNA1, IFNA10, IFNA17, IFNA2, IFNG, IL10, IL17A, IL17RA, IL17RC, IL18, IL18R1, IL1B, IL23R, IL2RA, IL2RB, IL2RG, IL33, IL4R, IL6, IL7R, IRF5, ITGAE, JAK2, KALRN, KCNK4, KDR, LBP, LCN2, LGALS3, LTA, MAGI1, MEFV, MIF, MMP1, MMP7, MMP9, MRC1, MSMB, MUC1, MUC5B, MYD88, NCF1, NCOA3, NFKBIA, NLRP3, NOD1, NOD2, NPPB, NTF3, OSM, PDCD1, POMC, PON1, POR, PPARG, PPARGC1A, PRDX5, PTGS2, PTH, RAB23, REG3A, REG3G, S100A8, S100A9, SAA1, SCGB1A1, SELE, SFTPA1, SFTPD, SLC11A1, SMAD2, SMAD3, SMAD7, SPP1, STAT1, TACR1, TBX21, TF, TFF3, TGFB1, TGFB3, TLR1, TLR10, TLR2, TLR3, TLR4, TLR6, TLR7, TLR9, TNC, TNF, TNFRSF1B, TNFSF13B, TREM1, TREM2, TYK2, VDR, VEGFA, VIP, VWF, XAF1

Column: 41598_2025_15539_MOESM2_ESM.xlsx-Sarcoidosis_Results_Shiny_GO-Unnamed_2
Genes (159): ACE, ACE2, ADAMDEC1, AGTR1, ANXA11, BACH2, BAD, BAX, C10orf67, CAMP, CASR, CCDC88B, CCL1, CCL17, CCL19, CCL2, CCL24, CCR2, CCR5, CCR7, CD14, CD200R1, CD24, CD274, CD40, CD80, CD86, CDKN1A, CFTR, CHI3L1, CHIT1, CMA1, COL1A1, COL3A1, CR1, CREB1, CRP, CTLA4, CTSS, CXCL10, CXCL11, CXCL5, CXCR3, DICER1, DROSHA, EBI3, EPHA2, F2R, FAS, FCGR1A, FCGR2A, FCGR3A, FCGR3B, FCRL1, FGF23, FLT1, FN1, FOXP3, GPR137, GSTM1, HAVCR1, HAVCR2, HIF1A, ICOS, IFNA1, IFNA10, IFNA17, IFNA2, IFNG, IL10, IL17A, IL17RA, IL17RC, IL18, IL18R1, IL1B, IL23R, IL2RA, IL2RB, IL2RG, IL33, IL4R, IL6, IL7R, IRF5, ITGAE, JAK2, KALRN, KCNK4, KDR, LBP, LCN2, LGALS3, MEFV, MMP1, MMP7, MMP9, MRC1, MSMB, MUC1, MUC5B, MYD88, NCF1, NCOA3, NFKBIA, NLRP3, NOD1, NOD2, NPPB, NTF3, OSM, POMC, PON1, POR, PPARG, PPARGC1A, PRDX5, PTGS2, PTH, RAB23, REG3A, REG3G, S100A8, S100A9, SCGB1A1, SELE, SFTPA1, SFTPD, SLC11A1, SMAD2, SMAD3, SMAD7, SPP1, STAT1, TACR1, TBX21, TF, TFF3, TGFB1, TGFB3, TLR1, TLR10, TLR2, TLR3, TLR4, TLR6, TLR7, TLR9, TNC, TNFRSF1B, TNFSF13B, TREM1, TREM2, TYK2, VDR, VEGFA, VIP, VWF, XAF1
